Paper: PMC12474486
Source: Rummagene, which extracts columns of genes from supplementary tables. Genes are given as human symbols even where the study used another organism, and not in the table's order.

Column: toxins-17-00460.nxml-Table_1-Unnamed_0; toxins-17-00460.nxml-Table_2-Unnamed_0
Genes (9): AHR, AHRR, CYP1A2, GPX3, GPX4, GSR, GSS, KEAP1, SELENOK

Column: toxins-17-00460.nxml-Table_5-Unnamed_0
Genes (8): AHRR, CYP1A2, GPX3, GPX4, GSR, GSS, RPL13, SELENOK
